Paper: PMC8897523
Gene lists read by software from the paper's tables and supplementary files (Rummagene). Names were converted to human gene symbols, whatever the organism studied; row order is not kept.

Column: 40981_2022_Article_506.nxml--Gene
Caption: the 2-step polymerase chain reaction (PCR) for nanopore amplicon sequencing is available at protocols.io (**1**)  List of SNPs evaluated in this studyABCB1OPRM1CHRM3SCN9ASCN11AKCNG4
Genes (6): CHRM3 ABCB1 SCN11A KCNG4 OPRM1 SCN9A
